Source: Rummagene, which extracts columns of genes from supplementary tables. Genes are given as human symbols even where the study used another organism, and not in the table's order.

Genes (47): LAMA4, SSTR5, PDE4DIP, LPCAT2, PMEPA1, FILIP1L, OASL, HTATIP2, JADE2, KRT16, KRT14, CALCRL, ADGRG1, MAP1LC3C, SYNJ2, SPINK6, GLTP, MEF2D, ZIC2, IGFBP5, TMEM200A, MYH9, PLPP6, ADORA1, STON1, TMEM163, ADAM17, ABLIM3, ITGA6, SUCNR1, TRIM8, ANOS1, POMT2, ABCC3, PPIF, TRAF3IP2, TUBA4A, FOXM1, GLYR1, ANKRD33B, PHLDB2, EVA1A, MXRA5, CACNG4, TCF3, ELAVL2, CLN8
Column: 41598_2021_97533_MOESM1_ESM.docx-0-GeneSymbol_Agilent
Caption: Initially we aimed to determine whether the knockdown of LINC00**1**  Supplementary Information

Genes (16): UXT, TEKT2, PVRIG, DAND5, PSG1, MOK, AGTRAP, KLHL10, STXBP5L, NFIA, C6orf141, PLAU, CIITA, DMBT1, TMEM87B, ATP9A
Column: 41598_2021_97533_MOESM1_ESM.docx-1-GeneSymbol_Agilent
Caption: Initially we aimed to determine whether the knockdown of LINC00**1**  Supplementary Information

Paper: PMC8446032
